Source: Rummagene, which extracts columns of genes from supplementary tables. Genes are given as human symbols even where the study used another organism, and not in the table's order.

Genes (235): ABCA8, ACAT1, ACOT13, ACOX2, ADAMTS20, ADAMTS6, ADAMTSL4, ADGRF5, ADI1, AFAP1L1, ALDH1A1, AMOT, ANGPTL1, ANK1, ANKH, ANKRD34A, APOO, ARHGEF6, ARL13B, ARSK, ARX, ASB10, ASB15, ASB18, ATL2, ATP1B4, ATP2B3, ATP8A1, ATPAF1, BCAM, BDH2, CAMK2A, CAV2, CAVIN2, CCDC14, CCDC62, CDCA7L, CKMT2, CLEC3B, CLYBL, CMBL, CNTLN, COL6A6, COQ5, COQ7, CPE, CRADD, CRHR2, CXCL12, CYB5A, CYP39A1, CYYR1, DDO, DHRS7C, DHTKD1, DMAC2L, DMPK, DNAH11, DNASE1L3, DOP1A, DPF3, DUSP10, DUSP22, DYRK1B, E2F6, ECHDC2, EFHD1, EMCN, ENPP2, EPHX1, ESR1, FAM13C, FAP, FBXW7, FGF1, FHOD3, FITM2, FMO1, FMO4, FN3K, FSD2, FUNDC1, GBA2, GBE1, GOT1, GPR155, GPT, GRB14, GRIA4, GRIP2, GUF1, HACD1, HCCS, HINT3, HLF, HPN, HR, HRC, HS3ST5, HYCC2, IFI44L, IFIT1, IGSF1, IMMP1L, INKA2, INPP5J, IRX5, ISLR, ITGA11, ITGA8, ITGB1BP2, ITM2A, KBTBD3, KCNH2, KCNJ8, KLHL13, KLHL17, KLHL31, KRT10, LBX1, LDB3, LDHD, LEPR, LGI1, LGI4, LRRC39, LRRC3B, LRRN1, LSMEM2, LUM, LYRM7, MAFA, MAMDC2, MANEA, MAP2K6, MDH1, METTL21C, MGMT, MICU3, MMACHC, MOCS2, MPZ, MRTFA, MSANTD2, MSRB3, MTFP1, MYBPC1, MYH11, MYH7B, MYL9, NCALD, NDUFAF2, NDUFAF5, NDUFB3, NDUFC2, NDUFS4, NET1, NEU3, NEURL1, NKIRAS1, NMNAT1, NMRAL1, NPR3, NQO2, NR4A1, NREP, NT5C1A, NTF4, NUDT6, OSGEPL1, OXCT1, P2RX6, PDE7B, PDGFD, PECR, PERM1, PHYH, PLCB4, PLCL1, PLEKHA5, PLEKHN1, PLGRKT, PLK2, PLSCR4, PNKD, PPARGC1A, PPARGC1B, PPIF, PPM1J, PPM1L, PRX, PRXL2A, PTGES3L, PTPN3, PTPRD, QRSL1, QTGAL, RAB3A, RALGPS1, RAMP1, RAPGEF4, RASL12, RASSF3, RCAN2, RDH14, REEP1, RERG, RERGL, RET, RGN, RMDN1, RNF150, ROS1, RPGRIP1L, RPL3L, RPS6KA2, RTN4IP1, RUNX1T1, RXRG, SBK2, SEC31B, SEMA3B, SEMA6C, SFXN4, SFXN5, SGCE, SH3BGR, SH3KBP1, SIAE, SLC25A36, SLC25A4, SLC25A40, SLC2A12, SLC35F1, SLC38A3
Column: 41597_2026_7824_MOESM3_ESM.xlsx-20h-Unnamed_3

Genes (31): ADAMTS8, ADRB2, ALDH1A3, BHLHE40, CAPNS1, CD40, CEP162, CMSS1, CXCR4, CYP26B1, ESM1, FLVCR2, GDAP1, GPD2, HIVEP2, IL16, LIG4, MAP3K7CL, MYBPH, OSBPL6, PARP8, PIK3AP1, PMP22, POPDC1, POPDC2, RFX2, RGS2, RNPEP, SERPINE2, SKA3, SLC30A3
Column: 41597_2026_7824_MOESM3_ESM.xlsx-20h-Unnamed_5

Genes (189): ABCC9, ACHE, ACKR3, ACVR2B, ADAM33, ADAMTS10, AGL, AMIGO2, ANGPTL2, ARRDC4, ASB14, ASB16, ASPM, ATXN7L1, BBS9, BEST3, BMP4, BPGM, C1QTNF2, C1QTNF6, C1QTNF7, C2CD5, CACNA1S, CAPN3, CARNS1, CASP6, CASQ1, CC2D2A, CCDC34, CDCA3, CDH23, CDKN3, CELSR2, CENPF, CHD6, CIITA, CISH, CLCN1, CLK1, CMPK2, CNNM3, CNST, CPPED1, CROCC, CTTNBP2, DACH1, DACT1, DEAF1, DFFA, DGKE, DGKZ, DHRS11, DHX35, DIS3L, DISP1, DLL4, DOK5, DPYD, EGF, EGR1, EIF4E3, EML1, ENO3, ENTREP1, EPB41L4A, ERO1B, ESPL1, FAHD1, FAM135A, FAM50A, FBP2, FMR1, FNDC1, FOXRED2, FZD6, G2E3, GAS2L3, GMPR2, GPCPD1, GPD1, GPI, GRM4, GTPBP8, GYS1, HDAC11, HERC6, HID1, HOXC6, HOXC8, HOXC9, HSPB3, HYLS1, IFI44, IFT122, INTS6L, INVS, IRS1, ITGAE, KAT6B, KCNA7, KCNC1, KCNC4, KIF11, KLC4, KLHDC1, KLHL29, KLHL33, KY, LMOD1, LNPK, LRRN3, LSM14B, MAGI1, MANBA, MASP2, MBP, MEIS1, MLLT3, MPDZ, MPPE1, MSS51, MTIF2, MTUS1, MYL1, MYLIP, MYLK2, MYOC, NAV2, NEB, NMRK2, NOS1, NRP1, NXPE3, OGT, ORC5, OSGIN2, OSR2, PADI2, PAFAH2, PAN2, PAPLN, PAPSS2, PCED1B, PER2, PFKFB1, PGAM2, PGK1, PGM1, PHKA1, PHKG1, PIK3IP1, PIMREG, PLA2G4B, PLCD4, PLEKHA2, PLEKHB1, PLLP, POC5, PODXL2, POLM, POP5, POPDC3, POT1, PPIP5K2, PPP1R12A, PPP1R9A, PRDM1, PRKAG3, PRSS12, PRTFDC1, PTPRS, QPCT, RAB40B, RASGRP3, RBM39, REV1, RMI1, RPGR, RUSC2, S100A1, SACS, SATB1, SCRN2, SDCCAG8, SH2B2, SHISA4, SLC16A3, SLC37A4, SLC41A3
Column: 41597_2026_7824_MOESM3_ESM.xlsx-20h-Unnamed_6

Genes (54): AACS, ABRA, AGFG2, AIG1, ALDH1A2, ALOX15, ARL4A, ATF3, BAG2, BMAL1, CHL1, CNKSR1, COL18A1, COL5A3, COL8A1, CSF3, CSRP3, DGAT2, EFEMP2, EGLN3, EIF4EBP1, EN1, FBLN1, FLOT1, FSCN2, FZD2, GPAT3, GPAT4, HPGD, HYAL2, KLF2, KLF4, LIN37, LOXL1, MAP3K20, MAPK14, ME2, MEOX1, NFS1, NOS2, NR4A3, PENK, PIR, PLA2G7, PLD3, PLIN5, PLVAP, PM20D2, PPP1R3C, PTGFR, PTGS1, RARRES2, SFRP1, SLC1A4
Column: 41597_2026_7824_MOESM3_ESM.xlsx-20h-Unnamed_7

Genes (401): AATF, ACAT2, ACSL4, ACTR2, ACTR3, ADAM8, ADAMTS1, ADAMTS4, ADAMTS9, AGO2, AIF1, ALOX5AP, AMPD3, ANKRD1, ANXA7, AP1M1, APBB1IP, APRT, AQP9, ARG1, ARHGAP22, ARHGAP23, ARHGAP25, ARHGAP30, ARHGAP45, ARHGDIA, ARID5A, ARPC1B, ARPC3, ARPC5, ARRB1, ARRB2, ASB5, ASCC3, ATL3, ATOSB, ATP13A3, B4GALT5, BACH1, BAHD1, BAZ1A, BCAT1, BCL2A1, BCL3, BID, BLNK, BMP2K, BTK, C2, CAD, CALR, CANX, CAPG, CBLB, CCR5, CD14, CD163, CD180, CD200R1, CD44, CD53, CD68, CD84, CDKN1A, CEBPD, CELF1, CERS6, CFL1, CHCHD4, CHPF2, CHRND, CHST11, CKAP4, CLEC7A, CLU, CMKLR1, CMTM7, CNPY3, CORO1A, CPNE8, CREB3, CREB3L1, CRELD2, CSF1, CSF1R, CSF2RB, CSF3R, CSK, CSTB, CTDP1, CTSB, CTSS, CTSZ, CX3CR1, CYB561D2, CYBA, CYTH4, CYTIP, DAB2, DAPK1, DAPK3, DDX21, DDX27, DDX31, DDX54, DDX56, DENND2C, DHRS9, DHX37, DNAH17, DOCK8, DOK2, DRAM1, DTL, DUSP5, DYSF, EAF1, EDEM1, EHD4, EIF3B, EIF4A1, ELF4, EMILIN2, EMP1, EMP3, ERBB2, ERO1A, EVI2B, EZR, F13A1, F5, FAAP20, FBL, FBXO30, FBXO32, FCER1G, FERMT3, FES, FGD2, FGD3, FGR, FLNC, FOSL1, FOSL2, FSTL3, FTSJ3, FURIN, FYB1, G6PD, GADD45A, GALC, GALE, GALK1, GALNT10, GAR1, GAS7, GLIPR1, GLIPR2, GMFG, GNA15, GPNMB, GPR4, GPRC5A, GPSM3, GRWD1, GSR, GTF3C4, HAS1, HCK, HCLS1, HGH1, HK1, HK3, HPSE, HSP90B1, HSPA5, HSPA8, HSPB8, HYOU1, ICAM1, IFI30, IGSF6, IKBKE, IKZF1, IL10RA, IL13RA1, IL17RA, IL1R1, IL1R2, IL4R, IL6, IL6R, INHBB, INPP5D, IRF5, IRF8, ISG20L2, ITGA3, ITGA5, ITGAL, ITGAM, ITGB2, ITGB7, ITPK1, ITPKC, JAK2, JAK3, JPT2, KCNAB2, KIF21B, KLF16, KLF5, KLHL40, KPNA2, KPNB1, LAPTM5, LAT2, LCLAT1, LCP1, LCP2, LENG9, LFNG, LGALS3, LGMN, LHFPL2, LIF, LIPG, LITAF, LMNA, LOX, LOXL4, LRRC25, LRRC59, LYN, MAD2L1BP, MAFG, MANF, MAP1A, MCM3, MCM6, MED15, METRNL, METTL1, MMP14, MMP19, MMP9, MRC1, MSN, MSR1, MVP, MYBBP1A, MYC, MYD88, MYF6, MYO1F, MYO1G, NABP1, NCAM1, NCF4, NCKAP1L, NEK6, NFE2, NFE2L1, NFKBIE, NFX1, NIP7, NLRP3, NME1, NOB1, NOG, NOLC1, NOP2, NPC1, NPLOC4, NPM3, NRAS, NRG1, NUP93, NXT1, OLR1, ORAI2, ORC1, OSER1, OSM, OSMR, OTULIN, OTULINL, P2RY6, P4HB, PABPC1, PAK1IP1, PAQR8, PDE4B, PDIA3, PDIA4, PDIA6, PDPN, PHLDB3, PIK3CG, PIK3R5, PLAUR, PLCG2, PNP, POLR1B, PPAN, PPP1R15A, PPP1R18, PPRC1, PRAM1, PRRC1, PRRX2, PSTPIP1, PTAFR, PTGIR, PTPN1, PTPN23, PTPN6, PTPN7, PTPRC, PTPRE, PTPRO, PTX3, PUM3, PUS1, PUS7, PYCARD, RAB11FIP5, RAB31, RAC2, RANBP1, RANGAP1, RASA3, RASSF5, RBM14, RBM19, RBM47, RBPJ, RCAN1, RCC2, RELB, RGS14, RGS19, RHBDF2, RIN3, RIPK3, RND1, RNF19B, RNH1, RPS6KA1, RRAD, RRP12, RRP9, RRS1, RUNX1, S100A11, S100A4, S100A6, S100A8, SACK1G, SACK1H, SAMHD1, SASH3, SBNO2, SCAMP5, SDC1, SEC23B, SEC61A1, SELL, SELP, SEMA3F, SEMA4A, SERPINB10, SERPINB8, SERPINE1, SFRP2, SFXN1, SGMS2, SGPL1, SH3BP2, SH3PXD2B, SHC1, SHQ1, SKAP2, SLC11A1, SLC15A3, SLC15A4, SLC17A9, SLC1A5, SLC25A24, SLC26A2, SLC27A4, SLC37A2, SLC39A1, SLC39A11, SLC39A6, SLC39A7, SLC3A2, SLC41A2, SLC61A1, SLC7A1, SLC7A7
Column: 41597_2026_7824_MOESM3_ESM.xlsx-20h-Unnamed_9

Genes (240): ABHD2, ABHD4, ADAM12, ADAM15, ADAM9, ADAMTS15, ADAMTS7, ADAP1, ADM, AEBP1, ALAS2, ALDH1L2, ANGPT4, ANKRA2, ANKRD2, ANKRD33B, ANO5, ANPEP, AP1AR, AP1B1, AP2A2, AP5B1, APOLD1, ARFGAP3, ARHGAP27, ARHGAP35, ARID3A, ASCC2, ASNS, ATF6, ATG7, ATIC, ATP6V1H, BAG4, BAIAP2, BMPR1B, BRAP, BRPF3, C1QB, C3, CBL, CCDC6, CCDC93, CD63, CD82, CDR2, CDS2, CDV3, CEBPB, CHKA, CHST1, CIAPIN1, CNN2, CNPPD1, COL12A1, COL4A2, CSGALNACT2, CSRNP1, DDIT4, DHX33, DIAPH1, DNAJC3, DOHH, DTX4, DUSP2, E2F3, E2F8, EARS2, ECE1, EDNRB, EMB, EMILIN1, ENC1, ERBB3, ETF1, EWSR1, EXO5, EXOSC6, F2RL2, FADS3, FBLIM1, FGL2, FJX1, FKBP10, FKBP5, FLRT2, FN1, FOXP4, FUCA1, GCH1, GCLC, GCLM, GLUL, GMDS, GMNN, GNS, GOLM1, GPANK1, GPX2, GSS, GUCD1, H6PD, HEBP1, HGS, HOGA1, HSPB1, HSPH1, HTATIP2, HTRA1, IER3, IER5, IER5L, IGF2BP2, IGF2R, IGSF8, IL18, IL6ST, IMP4, INSIG1, IP6K3, IPO5, ITPRIPL2, JADE2, KBTBD8, KCNQ5, KCTD20, KLHL18, KLHL2, LDLR, LIN54, LLGL2, LMBRD2, LRRC2, LRRC8A, MAD2L2, MAFF, MAP1B, MAPKAPK3, MDC1, MFSD11, MGST1, MICALL1, MIDN, MINDY1, MMS22L, MOB3A, MOCS1, MOV10, MTHFD2, MUSK, MYO5A, MYOG, NAA25, NANS, NFIL3, NFKBIZ, NHSL1, NINJ1, NKRF, NPAS2, NQO1, NRCAM, NUP50, NUP62, OGFOD1, OGFRL1, OSGIN1, PAFAH1B2, PAK2, PCSK5, PCYT1A, PDGFRA, PDK3, PDLIM3, PELO, PER1, PFKL, PGAM5, PGM3, PHLDA1, PIEZO1, PIK3R1, PLA2G4A, PLAA, PLCB3, PLIN2, PLK3, PLOD2, PLP2, PLPP1, PMEPA1, POLG, POLR1E, POLR3B, PPP1R14C, PRMT3, PROCR, PSMA5, PSMD11, PSMD3, PSMD5, PSMD8, PSME4, PTGER2, PTGES3, PTPN18, PTRH1, PYGL, RABGEF1, RAD23B, RAMP3, RASSF1, RCL1, RELT, RGS1, RHBDD1, RHOU, RIOX1, RMP64, RORA, RPS6KC1, SAT1, SCAMP4, SCN3B, SDAD1, SEC24A, SEMA4B, SERPING1, SERTAD1, SIX2, SLC10A3, SLC20A2, SLC25A43, SLC35E1, SLC35F5, SLC39A14, SLC39A8, SLC6A6, SLC7A5, SLC7A8
Column: 41597_2026_7824_MOESM3_ESM.xlsx-20h-Unnamed_14

Genes (177): ABCB8, ABRA, ABTB2, ACSF3, ACSL3, ADCY5, ADIPOQ, ADIPOR2, AHSA1, AIFM1, ALDOC, ALS2CL, ANKRD39, APOD, ARHGAP24, ARL14EP, ART3, ATG4D, AVIL, BAG2, BAG3, BFAR, CAB39, CAT, CBFA2T3, CCDC117, CCDC125, CCDC39, CCDC66, CCDC8, CCDC92, CD24, CDAN1, CEP135, CFL2, CHORDC1, CIDEC, CIPC, CNKSR1, CNN1, COQ4, COQ5, CPT1B, CRLS1, CSTF2T, CUL5, CWC15, DAG1, DBT, DENND4B, DGAT2, DHX8, DNAJA3, DNAJB1, DNAJB4, DNAJB6, DTNBP1, DVL1, E4F1, EEF1D, EIF3J, EIF4G3, ELP5, EMSY, EN1, ERI3, ESF1, FBLN5, FBXO21, FBXW8, FDX1, FGFR1OP2, FILIP1, FIZ1, FKBP5, FUBP1, FXR2, G3BP2, GALNT11, GDE1, GPAM, GPR180, GUCY1A2, HACL2, HDHD5, HSF2, ICA1, IFT81, INSR, INSYN1, IRS2, ITGA2B, ITGAV, KPNA4, KRT80, LARP6, LHPP, LIPE, LPCAT3, LRP3, LRP5, LRRC2, LVRN, LYRM1, MAP3K20, MAPK12, METTL22, MFSD8, MIER3, MIGA2, MITF, MLYCD, MME, MMP16, MPND, MRPL19, MRPL33, MSRB1, MSRB2, MTO1, MTR, NEIL1, NENF, NEXN, NHLRC2, NKTR, NRXN1, NTMT1, ODF2L, OTUD3, OXNAD1, PDE7A, PDGFC, PDLIM5, PDSS1, PDZD8, PHOSPHO2, PIGQ, PIK3CA, PLIN1, PM20D2, PMP2, PMS1, PNMT, POLR3H, PPID, PPP6R2, PRDX2, PRELP, PRKAG1, PRPF3, PRRX1, PTCH1, PTPN4, RAB28, RCOR3, RDH13, REV3L, RFXANK, RIOX2, RMND5B, RNF115, ROCK2, RPL27, SAP30, SCOC, SEMA6D, SHMT1, SHOX2, SIX4, SLC19A2, SLC22A3, SLC25A27, SLC38A4, SLC39A10, SLC41A1, SLC4A7
Column: 41597_2026_7824_MOESM3_ESM.xlsx-24h-Table_S3_Lists_of_differentially_expressed_genes_DEGs_at_each_time_point_versus_uninjured_control_for_rat_and_pig_separately

Genes (248): ABCA3, ABR, ABTB3, ACP5, ACTG1, ACVRL1, ADAM19, ADAP2, AKR1A1, AMPD2, ANKRD10, ANLN, ANXA1, AP3B1, ARHGAP15, ARHGEF7, ASAH1, ATP10D, ATP13A2, AURKB, B4GALT1, BAD, BANK1, BCAR3, BCR, BGN, BIRC5, BRMS1, BUB1, C1QB, CAMKK1, CASP1, CASP8, CBR3, CCDC167, CCDC43, CCDC77, CCL19, CCNB1, CD276, CD48, CD86, CD9, CDC25B, CDCA3, CDCA5, CDH1, CDH11, CDK1, CENPA, CENPE, CENPT, CEP164, CHEK2, CKAP2, CKAP2L, CMTM3, CPM, CRYL1, CTSH, CYP2S1, DCLRE1B, DHX9, DIAPH3, DLGAP5, DLL1, DOK4, DOP1B, DPY19L1, DPYSL3, DRAM2, ECM1, ECT2, EEIG1, EFR3B, EML3, EML4, ENTREP3, EXOSC2, EZH2, FAM111A, FAM20A, FAM43A, FANCD2, FKBP9, FLNB, FNBP1, FNIP2, FOXM1, FRMD4B, FRMD8, GAB2, GALNS, GALNT1, GBA1, GIMAP4, GIMAP8, GINS2, GINS4, GIPC1, GLA, GLB1, GNA13, GPR137B, GPX1, GSE1, GTSE1, GUSB, HEXB, HM13, HMGB2, HMMR, HPCAL1, HSD17B7, HSPA13, IKBKB, IL27RA, IL34, IMPDH1, INCENP, IQGAP1, ITPK1, JCHAIN, JUP, KHDRBS3, KIF11, KIF15, KIF20B, KIF22, KIF23, KIF2C, KIF4A, KIFC1, KLHL30, KLHL5, LGALS8, LHX6, LIG1, LIPA, LMNB1, LPIN2, LYAR, MACF1, MAN1A1, MAP3K5, MAP3K8, MAP4K4, MARCO, MASTL, MDK, MEF2A, MELK, MMP14, MORN4, MREG, MTCL1, MUSK, MXD3, MYO1E, NAGA, NCAPD2, NCAPG, NCAPG2, NCAPH, NDC80, NDRG1, NES, NFX1, NRROS, NSFL1C, NT5C, NUAK1, NUDT1, NUF2, NXT2, ODF2, P2RY12, PAICS, PAPSS1, PARP12, PCK2, PDE8A, PFKP, PGM2, PIAS3, PIK3CB, PIP5K1C, PITPNB, PLAGL2, PLAU, PLEKHA8, PLK1, POLA1, POLD1, POLE, PPM1F, PPM1H, PPT1, PRC1, PRDX1, PREX1, PRIM2, PRKX, PRRX2, PSMB8, PTGER4, PTK7, PYCR1, RAB15, RAB3D, RAB43, RAB7B, RACGAP1, RAD51AP1, RALGPS2, RAPGEF5, RASA2, RBKS, RCN3, RFC5, RGS10, RGS16, RGS2, RILPL2, ROR2, RPS6KA4, S100A10, SAT2, SCARB1, SCPEP1, SDC2, SEC14L1, SELENOM, SEMA6B, SERPINB9, SESN2, SFT2D1, SFXN3, SH2B3, SH3GL1, SH3TC1, SHTN1, SKP2, SLC16A14, SLC25A14, SLC36A4, SLC49A3, SLC50A1
Column: 41597_2026_7824_MOESM3_ESM.xlsx-24h-Unnamed_2

Genes (166): ABHD18, ACBD4, ACKR4, ACOX2, ACSL1, ACSS3, ACTN2, ADAMTS20, ADAMTSL3, ADAMTSL4, ALDH6A1, AOX1, APOO, APOOL, ARHGEF6, ART1, ATP1B1, ATP1B4, ATP2B3, ATP5F1D, ATP5PB, AXIN2, BANF1, BCKDHB, BEST3, BTBD1, CARNMT1, CATSPER4, CCNG1, CDADC1, CEP83, CEP85L, CIAO3, COQ7, CPED1, CREBRF, DAGLA, DBI, DECR1, DNAJB5, DNAJC19, DNAJC28, DUSP22, DUSP8, ECHDC2, ECHDC3, ECSIT, EEPD1, EFHD1, ENAH, ESRRA, ETFB, ETFRF1, EXTL1, FGFRL1, FHL3, FHL5, FITM2, FKBP3, GBA2, GFM1, GPC3, GPT, GRB14, GULP1, HABP4, HCCS, HIGD1A, HOMER2, HYCC2, IDH2, INPP5J, ITGA8, ITGB1BP2, ITGB6, ITM2A, KGD4, KLF15, KLHL23, KLHL24, KYAT3, LARP1B, LDB3, LIAS, LIFR, LPIN1, LRRC14B, LSMEM2, MAMDC2, MAPK8IP3, MAVS, MB21D2, MBNL1, MCCC1, MCRIP2, MDH1, MDH2, METAP1D, METTL21C, MFAP5, MGST3, MPC2, MRPL47, MRPS11, MRPS28, MRPS35, MRPS9, MRS2, MTERF2, MTFP1, MXI1, MYH7, MYL2, MYL3, MYOC, MYOM3, MYOZ2, NDUFA5, NDUFA8, NDUFAF5, NDUFB3, NDUFB6, NDUFS4, NDUFS5, NDUFS8, NR1D1, NT5M, NUDT2, NUDT6, OGN, OSGEPL1, P2RX6, PANK1, PCCA, PDGFD, PI16, PITX3, PKIA, PLAC9, PLGRKT, PLSCR4, PPIF, PPM1J, PPM1L, PRDX3, PROX1, PTPRD, RADIL, RAPGEF4, RASSF8, RAVER2, RERGL, RFTN2, RNF150, RPS6KA2, RRAGD, RSPO3, SBK1, SEC31B, SEMA3C, SERHL2, SFXN4, SLC16A1, SLC25A20, SLC25A42, SLC47A1
Column: 41597_2026_7824_MOESM3_ESM.xlsx-24h-Unnamed_3

Genes (38): ARHGAP6, ASPM, ATP2A3, CAPNS1, CD109, CENPF, CLEC11A, CPPED1, CXCR4, DDAH2, DUSP4, EPB41L3, ESM1, ESPL1, FLVCR2, GIMAP6, HFE, HHATL, IQSEC2, ITGA4, KCNQ1, KIF20A, KLHL29, MANBA, MMAB, NCK2, NXPE3, PADI2, PARP8, PFKFB3, PIK3AP1, PIMREG, PKNOX1, PLTP, PRTFDC1, RNPEP, SERPINE2, SLC2A13
Column: 41597_2026_7824_MOESM3_ESM.xlsx-24h-Unnamed_5

Genes (979): AARS2, ABCA8, ABCA9, ABCC1, ABCC9, ABCD3, ABHD8, ABLIM3, ACAA2, ACADM, ACADS, ACADSB, ACADVL, ACAT1, ACHE, ACO2, ACOT11, ACOT13, ACSS1, ACSS2, ACTC1, ACTN3, ACVR1B, ACVR2B, ADAM23, ADAM33, ADAMTS10, ADAMTS12, ADAMTS8, ADAMTSL5, ADCY9, ADGRF5, ADH5, ADI1, ADK, ADORA1, ADRB2, ADSL, AFAP1L1, AFDN, AFF1, AGAP2, AGL, AGPAT3, AGTPBP1, AJUBA, AK3, AKAP8L, AKR1B1, ALAS1, ALAS2, ALDH1A1, ALDH1A3, ALDH5A1, ALKBH7, ALOX15, AMIGO2, AMOT, AMOTL1, AMPD1, ANGPTL1, ANGPTL2, ANK1, ANKH, ANKMY2, ANKRD34A, ANKRD46, ANO1, AP4S1, APBB1, APIP, APLP1, AQP4, ARC, ARHGAP21, ARRDC4, ARSK, ARVCF, ARX, AS3MT, ASAP3, ASB10, ASB12, ASB14, ASB15, ASB16, ASB18, ASB8, ASPA, ASPH, ASRGL1, ATG10, ATG101, ATL2, ATOSA, ATP2A2, ATP5F1A, ATP5MC3, ATP5PF, ATP8A1, ATPAF1, ATXN1, ATXN7L1, AUH, BACH2, BARX2, BBS9, BCAM, BDH2, BEND7, BHLHE40, BHLHE41, BIN1, BMP4, BMP5, BMP6, BNIP1, BNIP3, BPGM, BPNT1, BTBD8, BTNL9, C1QTNF2, C1QTNF6, C2CD5, CACNA1S, CACNA2D1, CACNG1, CADM4, CALHM5, CALM3, CAMK2A, CAMK2B, CAND2, CAPN3, CARF, CARNS1, CASQ1, CASQ2, CAV1, CAV2, CAV3, CAVIN2, CBR4, CC2D2A, CCDC141, CCDC28A, CCDC51, CCDC62, CCDC91, CCM2L, CCNG2, CCPG1, CCS, CCSAP, CD274, CDC42EP1, CDC42EP2, CDC42EP3, CDCA7L, CDH13, CDH23, CDH5, CDIP1, CDKN1B, CDKN1C, CDKN3, CECR2, CELSR2, CEP295, CERS4, CETN2, CGRRF1, CHAC1, CHCHD3, CHD6, CHODL, CHPT1, CHST3, CILP, CISH, CIT, CITED2, CKM, CKMT2, CLASP2, CLCN1, CLCN4, CLDN1, CLEC3B, CLK1, CLUH, CLYBL, CMBL, CMPK2, CMSS1, CMYA5, CNNM3, CNST, CNTFR, CNTLN, CNTROB, COBLL1, COL14A1, COL15A1, COL1A1, COL4A5, COL6A6, COLGALT2, COQ10A, COQ2, COQ6, COQ8A, COQ9, COX10, COX4I1, COX5B, COX6A2, COX7A2, COXFA4, CPE, CPEB3, CPQ, CPT2, CRADD, CRHR2, CROCC, CROT, CS, CSAD, CST3, CTDNEP1, CTH, CTTNBP2, CUEDC1, CXCL12, CXXC5, CYB5A, CYB5R1, CYP26B1, CYP27A1, CYP2U1, CYP39A1, CYYR1, D2HGDH, DAB2IP, DACH1, DACT1, DAPK2, DBNDD2, DBP, DCAF6, DCBLD1, DDIT4L, DDN, DDO, DEAF1, DEF8, DELE1, DENND2A, DENND6B, DEPP1, DFFA, DGKE, DGKZ, DGUOK, DHRS11, DHRS3, DHRS7C, DHTKD1, DHX35, DHX36, DIS3L, DISP1, DKK2, DLAT, DLD, DLL4, DLST, DMAC2, DMAC2L, DMD, DMPK, DNAH11, DNAJA4, DNAJC15, DNASE1L3, DNMBP, DNMT3A, DOCK4, DOK5, DOK7, DPF3, DPM1, DPYD, DUSP10, DUSP14, DUSP19, DYNLT3, DYRK1B, E2F6, ECH1, ECM2, EFNB2, EGF, EGFLAM, EGR1, EHHADH, EIF4E3, EMCN, EML1, ENDOG, ENDOV, ENO3, ENPP1, ENPP2, ENTPD4, ENTREP1, EPAS1, EPB41L4A, EPDR1, EPHX1, EPHX2, ERAL1, ERLEC1, ERO1B, ESR1, ESRRG, ETFA, ETFDH, ETV4, ETV5, EVC, EXOC4, EYA1, FABP3, FABP4, FAHD1, FAM135A, FAM13C, FAM161B, FAM162A, FAM53A, FAM8A1, FANCE, FAP, FBP2, FBRSL1, FBXL17, FBXL4, FBXL7, FBXO3, FBXO8, FBXO9, FBXW7, FDFT1, FEZ2, FGF1, FGGY, FH, FHOD3, FILIP1L, FIS1, FITM1, FKBP7, FLT1, FLVCR1, FMC1, FMO1, FMO2, FMO4, FMR1, FN3K, FNDC1, FOXN3, FOXO6, FOXRED1, FOXRED2, FRAS1, FREM2, FRYL, FSD1L, FSD2, FUNDC1, FUNDC2, FUZ, FXN, FXR1, FZD10, FZD6, FZD7, GAB1, GALNT5, GAS2L3, GATA2, GATB, GBE1, GCDH, GDAP1, GDPD5, GFM2, GHR, GID4, GIGYF1, GKAP1, GLRX5, GNB5, GOT1, GOT2, GPC1, GPCPD1, GPD1, GPD2, GPI, GPM6B, GPR155, GPR157, GRAMD1A, GRB10, GRHPR, GRIP2, GRM4, GRSF1, GSN, GSTK1, GSTZ1, GTPBP10, GTPBP8, GUCY1A1, GUF1, GYG1, GYS1, HACD1, HADH, HADHA, HADHB, HCN2, HDAC11, HDAC9, HDDC3, HECTD4, HERPUD1, HES1, HEY1, HEYL, HIBADH, HID1, HINT3, HIVEP2, HJV, HLF, HMCN1, HOXC10, HOXC6, HOXC9, HOXD9, HPN, HR, HRAS, HRC, HS3ST5, HSDL2, HSPA12A, HSPB3, HYAL1, HYLS1, ID4, IDH3A, IDH3B, IDH3G, IDUA, IFI44L, IFT122, IFT140, IFT46, IGSF1, IKZF2, IL16, IMMP1L, INKA2, INO80D, INPP4B, INTS6L, INVS, IQCB1, IQCC, IRS1, IRX5, ISLR, ITGA1, ITGA11, ITGBL1, ITM2B, ITPR2, IVD, JADE1, JARID2, JCAD, JSRP1, KANSL1L, KAT6B, KAZN, KBTBD3, KCNA7, KCNC1, KCNC4, KCNH2, KCNJ2, KCNJ8, KCNMA1, KCTD15, KDM8, KDR, KIF13A, KIF21A, KIF24, KIZ, KLC4, KLF9, KLHDC1, KLHDC3, KLHL13, KLHL17, KLHL26, KLHL31, KLHL33, KLHL34, KLHL38, KLHL7, KREMEN1, KRT10, KY, LACTB2, LAMB1, LAMB2, LAMTOR2, LANCL1, LAPTM4A, LBX1, LDHD, LENG8, LEPR, LGALSL, LGI1, LGI4, LGR4, LIG4, LIMCH1, LIMS2, LMOD1, LNPK, LPIN3, LPL, LRIG1, LRIG3, LRP11, LRP4, LRPPRC, LRRC20, LRRC39, LRRC3B, LRRN1, LRRN3, LSM14B, LTBP4, LUC7L3, LUM, LYPLAL1, LYRM7, MACROD1, MAFA, MAGIX, MAMSTR, MAN2C1, MAP2K6, MAP3K10, MAP3K7CL, MAPK8IP1, MARF1, MASP1, MASP2, MBD4, MBP, MCC, MCCC2, MCEE, MCF2L, ME3, MEAK7, MEF2C, MEST, MFAP2, MFGE8, MFN1, MFN2, MFSD6, MGAT3, MGLL, MICAL3, MICU3, MIEF2, MIPEP, MLIP, MLLT3, MMACHC, MMADHC, MMP15, MMP24, MN1, MOCS2, MPDZ, MPP7, MPPE1, MPZ, MRI1, MRPL12, MRPL15, MRPL16, MRPL18, MRPL35, MRPL37, MRPL4, MRPL40, MRPL44, MRPL48, MRPS14, MRPS15, MRPS18C, MRPS21, MRPS30, MRPS31, MRTFA, MSI2, MSRB3, MSS51, MTFR1L, MTG1, MTIF2, MTMR11, MTRF1, MTURN, MTUS1, MUL1, MVB12B, MYADML2, MYBPC1, MYBPC2, MYBPH, MYCT1, MYH11, MYH3, MYH7B, MYH8, MYL1, MYL9, MYLIP, MYLK, MYLK2, MYO10, MYO18B, MYO6, MYOD1, MYOM1, MYORG, MYOZ1, MYPN, NARF, NCALD, NDUFA13, NDUFA6, NDUFA9, NDUFAB1, NDUFAF6, NDUFB10, NDUFB11, NDUFB2, NDUFB4, NDUFC2, NDUFS1, NDUFS2, NDUFS3, NDUFV1, NDUFV2, NEB, NEDD4L, NET1, NEU3, NEURL1, NEURL2, NFATC1, NFATC2, NFIA, NFYB, NIPAL3, NIPSNAP2, NIT2, NKIRAS1, NMNAT1, NMNAT3, NMRK2, NNT, NOS1, NPNT, NPR2, NPR3, NPRL3, NPY1R, NQO2, NR2C1, NR3C2, NR4A1, NR4A2, NRAP, NREP, NRIP1, NRP1, NT5C1A, NT5DC3, NTF4, NTN1, NTN4, NTPCR, NUBPL, NUDT12, NUDT15, NUDT7, OAZ2, OBSCN, OBSL1, OGT, OLFML2A, OMA1, OPTN, ORC5, OSBPL1A, OSBPL6, OSGIN2, OSR2, OXA1L, OXCT1, OXLD1, P2RY2, P3H2, PABPC4, PAFAH2, PAM16, PANK4, PAPLN, PAPSS2, PAQR3, PARK7, PATJ, PATZ1, PAX7, PC, PCCB, PCDH12, PCDH17, PCMTD1, PCMTD2, PCSK6, PCYOX1, PDCD1LG2, PDE4A, PDE4D, PDE7B, PDGFRL, PDHA1, PDHB, PDK1, PDK2, PDLIM7, PDP1, PDPR, PDSS2, PECR, PEG3, PER2, PERM1, PEX11A, PFDN1, PFKFB1, PFKFB2, PFKM, PGAM2, PGK1, PGM1, PGM5, PGP, PHETA1, PHKA1, PHKB, PHKG1, PHLDB2, PHTF2, PHYH, PIK3IP1, PINK1, PITPNM2, PITPNM3, PKDCC, PLA2G4B, PLBD1, PLCB4, PLCD3, PLCE1, PLCL1, PLEKHA2, PLEKHA4, PLEKHA5, PLEKHB1, PLEKHH2, PLEKHN1, PLIN4, PLLP, PLPP7, PLXDC1, PLXNB1, PLXND1, PMP22, PNISR, PNKD, POC5, PODXL2, POLL, POLM, POLR3K, POMGNT2, POP5, POPDC1, POPDC2, POPDC3, POT1, PPA2, PPARA, PPARGC1A, PPARGC1B, PPFIBP2, PPM1K, PPP1R12A, PPP1R12B, PPP1R1A, PPP1R3A, PPP1R9A, PPP3CB, PPTC7, PRDM1, PREX2, PRICKLE1, PRKAA2, PRKAB2, PRKACA, PRKAG3, PRKCA, PRKCE, PRKD1, PROM1, PROSER2, PRSS12, PRX, PRXL2A, PTGES3L, PTP4A3, PTPN3, PTPRG, PTPRM, PTPRS, PYGM, QPCT, QRSL1, QTGAL, RAB3A, RAB40B, RAB4A, RABEP2, RALGPS1, RAMP1, RASGRP3, RASL11A, RASL12, RASSF3, RBFA, RBFOX2, RBL2, RBM5, RCAN2, RDH14, REEP1, RERG, RET, RETSAT, REV1, RFESD, RFX2, RGCC, RGN, RGS4, RGS5, RHOBTB3, RILPL1, RITA1, RMDN1, RNF103, RNF123, RNF144A, RNF157, RNF7, ROS1, RPGR, RPGRIP1L, RPL3L, RPS6KA5, RTN2, RTN4, RTN4IP1, RUNX1T1, RUSC2, RXRG, S100A1, SACS, SAMM50, SATB1, SBK2, SCN1B, SCN4A, SCP2, SCRN2, SCRN3, SDHB, SDHC, SEC14L5, SELENOP, SEMA3B, SEMA4D, SEMA6C, SEMA7A, SENP7, SENP8, SERAC1, SERINC2, SESN1, SESN3, SETBP1, SFRP5, SFXN5, SGCA, SGCE, SH2B2, SH3BGR, SH3BP4, SH3KBP1, SHISA4, SHROOM4, SIAE, SIM1, SIRT3, SIRT5, SLC16A10, SLC16A3, SLC22A17, SLC25A23, SLC25A29, SLC25A3, SLC25A36, SLC25A4, SLC25A40, SLC2A12, SLC2A4, SLC2A8, SLC30A3, SLC35F1, SLC37A4, SLC38A3, SLC40A1, SLC41A3, SLC46A3, SLC4A4, SLC7A2, ZFTRAF1
Column: 41597_2026_7824_MOESM3_ESM.xlsx-24h-Unnamed_6

Genes (18): ABHD4, ADGRD1, ALDH1A2, ANKRD2, BDH1, BMAL1, BMPR1B, CHL1, CSRP3, DIAPH1, HPGD, HSPA8, MEOX1, PI15, POR, PPP1R14C, PTGFR, SLC1A3
Column: 41597_2026_7824_MOESM3_ESM.xlsx-24h-Unnamed_7

Genes (409): ABHD12, ABHD17C, ACSL5, ACTB, ACTN1, ACTR2, ACTR3, ADAM8, ADCY7, AIF1, AKNA, ALOX5AP, ALYREF, AMPD3, ANKRD1, ANO6, AP1S1, APAF1, APBB1IP, APOE, APRT, AQP9, ARF6, ARG1, ARHGAP25, ARHGAP30, ARHGAP4, ARHGAP45, ARHGDIA, ARHGDIB, ARID5A, ARPC1B, ARPC2, ARPC3, ARPC4, ARPC5, ARRB1, ARRB2, ASF1B, ATL3, ATP13A3, ATP1A1, ATP6V1A, ATP6V1B2, BCAT1, BCL2A1, BID, BLNK, BMP2K, BTK, C2, CALR, CAP1, CAPG, CASP3, CASP9, CCHCR1, CCR5, CD14, CD163, CD180, CD200R1, CD22, CD37, CD44, CD53, CD68, CD82, CD84, CDCA7, CDCA8, CDKN1A, CEMIP, CENPN, CEP55, CERK, CFL1, CFP, CHAF1A, CHAF1B, CHPF2, CHRNA1, CHRND, CHST1, CHST11, CHTF18, CKAP4, CLEC7A, CLU, CMTM7, CNDP2, CNN2, COLGALT1, CORO1A, CORO1B, CSF1R, CSF2RB, CSK, CSTB, CTPS1, CTRC, CTSA, CTSB, CTSS, CTSZ, CTTN, CX3CR1, CXCL10, CYBA, CYTH4, CYTIP, DAB2, DBNL, DCLK1, DDX39A, DENND2C, DHCR7, DHX58, DOCK11, DOCK8, DOK2, DPP3, DTL, DUSP5, DYSF, E2F8, EDEM1, EDEM2, EHD4, EIF4A1, ELF4, EMILIN1, EMP3, ESYT1, ETV6, EVI2B, EZR, F13A1, F5, FAAP20, FAM13A, FAM20C, FCER1G, FCHSD1, FEN1, FERMT3, FES, FGD2, FGD3, FGR, FKBP10, FLNA, FMNL1, FOSL1, FRRS1, FSCN1, FSTL3, FYB1, G6PD, GADD45A, GALK1, GALK2, GAS7, GINS1, GLIPR1, GM2A, GMFG, GNA15, GNAI2, GNPTAB, GPNMB, GPR183, GPR34, GPRC5A, GPSM3, GRK6, GRN, GSDMD, GSR, HACD4, HAS1, HCK, HCLS1, HK1, HK3, HPSE, HSDL1, HSPB8, HVCN1, ID2, IER3, IFI30, IFNGR2, IGSF6, IKBKE, IKZF1, IL10RA, IL17RA, IL18, IL1R1, IL4R, IL6, INPP5D, INSIG1, IQGAP3, IRF5, IRF8, ITGA5, ITGAL, ITGAM, ITGB2, ITGB7, ITPA, JAK3, KCNAB2, KDELR2, KDELR3, KIF21B, KLF5, KLHL40, KNTC1, KPNA2, LAPTM5, LASP1, LAT2, LCP1, LCP2, LFNG, LGALS3, LGMN, LHFPL2, LIF, LITAF, LOX, LOXL4, LPXN, LRRC25, LRRC59, LXN, LY86, LYN, MAN2A1, MAP1A, MAP1B, MAP4K1, MAPRE1, MBOAT1, MCM10, MCM2, MCM3, MCM4, MCM6, MCUB, MERTK, MFSD12, MICAL1, MMP19, MMP9, MOB1A, MOB3C, MOV10, MSN, MSR1, MTSS1, MVP, MYBL2, MYD88, MYO1F, MYO1G, MYO9B, MYOF, NAAA, NAGK, NAV1, NAV3, NCAM1, NCF1, NCF4, NCKAP1L, NECAP2, NEK6, NFKB2, NFKBIE, NFKBIZ, NLRP3, NPL, NPM3, NRAS, NRG1, NSD2, NSF, NUP93, OLR1, ORAI2, ORAI3, ORC1, OSM, OTULINL, P4HB, PAQR8, PDCD6, PDIA3, PDIA6, PDPN, PHLDB3, PIK3CG, PIK3R5, PKIG, PLAUR, PLCB2, PLCB3, PLCG2, PLEK, PLEKHO1, PLVAP, PLXNC1, PMAIP1, PNP, POC1A, PPIB, PPP1R18, PRAM1, PRCP, PRKCB, PRKCD, PSMB10, PSMB9, PSTPIP1, PTAFR, PTBP3, PTGIR, PTGS2, PTK2B, PTPN6, PTPN7, PTPRC, PTPRJ, PTPRO, PYCARD, RAB11FIP5, RAB31, RAB3IL1, RAB8B, RAC2, RAD51, RAP2B, RARRES1, RASGRP4, RASSF2, RASSF5, RBM47, RCAN3, RCC2, RELB, RELT, RENBP, RGS1, RGS19, RHBDF2, RIN3, RIPK3, RNH1, RPL3, RPS6KA1, RRAD, RRBP1, RUNX1, S100A11, S100A4, S100A6, SASH3, SAT1, SBNO2, SCAMP5, SDC1, SEC23B, SEC24D, SEC61A1, SEC61B, SELP, SEMA4A, SERPINB10, SERPINB8, SERPINE1, SFRP2, SGPL1, SH3BP2, SH3PXD2B, SHCBP1, SHKBP1, SIGLEC1, SIGMAR1, SLC11A1, SLC12A9, SLC15A3, SLC15A4, SLC17A9, SLC25A24, SLC25A5, SLC27A4, SLC35F6, SLC36A1, SLC37A2, SLC38A6, SLC39A1, SLC39A11, SLC39A7, SLC5A6, SLC7A7
Column: 41597_2026_7824_MOESM3_ESM.xlsx-24h-Unnamed_9

Genes (670): AAAS, AACS, AATF, ABHD2, ACAP1, ACAP2, ACAT2, ACER3, ACLY, ACOT9, ACSL4, ACTG2, ADA, ADAM12, ADAM15, ADAM17, ADAM9, ADAMTS1, ADAMTS15, ADAMTS4, ADAMTS7, ADAMTS9, ADAP1, ADM, ADPGK, AEBP1, AEN, AGO2, AIG1, AK6, AKIRIN1, ALCAM, ALDH1L2, ANGPT4, ANGPTL4, ANKRD33B, ANPEP, ANXA4, ANXA7, AP1AR, AP1B1, AP1M1, AP2A2, AP2B1, AP2M1, AP5B1, APEX2, APOLD1, ARAP1, ARF4, ARFGAP3, ARHGAP22, ARHGAP23, ARHGAP27, ARHGAP35, ARID3A, ARL4A, ARRDC3, ASB5, ASCC2, ASCC3, ASNS, ASPSCR1, ATF3, ATF6, ATF6B, ATG16L2, ATG4C, ATG7, ATIC, ATOH8, ATOSB, ATP11A, ATP2B1, ATP6AP2, ATP6V1H, ATP8B1, ATXN7L3, B3GALNT1, B4GALT2, B4GALT3, B4GALT5, BACH1, BAHD1, BAIAP2, BAZ1A, BCL3, BCL7C, BIRC3, BLM, BRCA1, BRPF3, BTAF1, BYSL, C3, CABLES2, CAD, CALU, CANX, CARHSP1, CASTOR2, CAVIN4, CCDC25, CCDC88A, CCDC93, CCNF, CCT2, CCT3, CCT4, CCT5, CCT6A, CD63, CDK6, CDR2, CDV3, CEBPB, CEBPD, CELF1, CEMIP2, CENPI, CENPU, CEP41, CEP76, CERS2, CERS6, CH25H, CHCHD4, CHCHD6, CHKA, CHRD, CHSY1, CIAO2B, CIC, CLPTM1L, CLSPN, CLTC, CMIP, CMKLR1, CNPY3, COL12A1, COL18A1, COL8A1, COMT, COPB1, CORO1C, CPNE8, CPXM1, CREB3, CREB3L1, CRELD2, CSF1, CSF3, CSF3R, CSGALNACT2, CSRNP1, CSTF3, CYB561D2, CYBC1, CYFIP2, CYP1B1, DAPK3, DCAF15, DCTD, DDAH1, DDX21, DDX27, DDX31, DDX41, DDX54, DDX59, DENND4A, DHRS9, DHX29, DHX33, DHX37, DIABLO, DNAH17, DNAJC3, DOHH, DOK1, DOLPP1, DONSON, DPH1, DRAM1, DSN1, DTX4, DUSP2, DYNLL1, E2F3, E2F4, EAF1, ECE1, EDNRB, EFCAB14, EFEMP2, EGLN3, EIF1AD, EIF2S1, EIF3B, EIF4EBP1, EIF6, EIPR1, EMB, EMG1, EMILIN2, EMP1, ENC1, EPS8, EPSTI1, ERBB2, ERBB3, ERCC6L, ERF, ERI1, ERO1A, ERP29, ETF1, ETS2, EVA1C, EXO5, EXOSC6, F2RL2, FADD, FADS3, FAM167B, FAM3C, FBL, FBLIM1, FBLN1, FBXL19, FBXO32, FBXO4, FGL2, FJX1, FLOT1, FLOT2, FN1, FNDC3B, FOSL2, FOXP4, FPGS, FTSJ3, FUCA1, FURIN, FZD2, GALC, GALE, GALNT10, GAR1, GAS2L1, GCH1, GCLC, GCLM, GEMIN4, GEMIN6, GGA2, GHDC, GJA5, GLIPR2, GLIS3, GMDS, GMNN, GNAI3, GNB4, GNL1, GNL3, GNPDA1, GOLT1B, GPAT4, GPATCH11, GPATCH4, GPR4, GPX2, GRWD1, GSS, GSTCD, GTF2F1, GTPBP4, H6PD, HAUS6, HEBP1, HGH1, HGS, HIF1A, HMGCR, HNRNPA3, HNRNPF, HOGA1, HOOK2, HSD17B1, HSD17B12, HSF4, HSP90B1, HSPA4, HSPA5, HSPB1, HSPBP1, HSPH1, HTATIP2, HTRA1, HYAL2, HYOU1, ICAM1, IDI1, IER5, IER5L, IFFO1, IGF2BP2, IGF2R, IGFBP4, IGSF8, IL13RA1, IL1R2, IL6R, IL6ST, IMP4, INHBA, INHBB, IPMK, IPO5, IRAK4, ISG20L2, ISYNA1, ITGA3, ITGA7, ITGB1, ITPKC, ITPRIPL2, JAK2, JPT2, KBTBD8, KCNN3, KCNQ5, KCTD13, KCTD20, KDM1A, KIF3B, KIF3C, KLF16, KLF4, KLF6, KLHL18, KLHL2, KMO, KPNA6, KPNB1, LAMC2, LAMP2, LCLAT1, LDLR, LDLRAP1, LENG9, LGALS3BP, LIMK1, LIN37, LIN54, LINS1, LIPG, LMBRD2, LMNA, LMO2, LNX2, LOXL1, LPCAT2, LRFN4, LSM2, LSP1, LTBR, LYPLA2, MAD2L1, MAD2L2, MAFF, MAFG, MAN1C1, MANF, MAPK14, MAPK1IP1L, MAPKAPK3, MCMBP, MDC1, ME2, MEAF6, MED15, METRNL, METTL1, MFSD1, MFSD11, MGAT2, MGAT4A, MGAT4B, MGST1, MGST2, MICALL1, MICALL2, MID1IP1, MIDN, MINDY1, MIS18BP1, MMS22L, MOB3A, MOCS1, MOSPD3, MRC1, MRTO4, MSMO1, MTA2, MTHFD1L, MTHFD2, MTPN, MVD, MYBBP1A, MYC, MYF6, MYO5A, MYOG, NAA25, NABP1, NACC1, NANS, NAP1L1, NAT10, NBEAL2, NDC1, NFE2, NFIL3, NFKBID, NHLRC3, NINJ1, NIP7, NIPA2, NKRF, NLRC5, NME1, NOB1, NOG, NOL8, NOL9, NOLC1, NOP14, NOP2, NOP58, NOP9, NOSTRIN, NPC1, NPLOC4, NPR1, NQO1, NR4A3, NRCAM, NSUN2, NUBP2, NUCB1, NUCLEOLIN, NUDT21, NUP160, NUP205, NUP43, NUP50, NXT1, OGFOD1, OGFRL1, OLFM1, ORC6, OSBPL8, OSMR, OTULIN, P2RY6, P3H4, PABPC1, PAFAH1B2, PAFAH1B3, PAK1IP1, PAK2, PANX1, PASK, PBDC1, PCDH7, PCGF6, PCNA, PCSK5, PDCD11, PDE12, PDE4B, PDGFRA, PDIA4, PDK3, PDP2, PELO, PENK, PES1, PFKL, PGAM5, PGM3, PGS1, PHLDA1, PID1, PIEZO1, PIK3R1, PIR, PISD, PKIB, PLA2G4A, PLA2G7, PLAA, PLCB1, PLD3, PLIN2, PLK3, PLK4, PLOD2, PLOD3, PLP2, PLPP1, PLPPR2, PMEPA1, PNO1, POGLUT1, POLG, POLR1A, POLR1B, POLR1E, POLR3B, PPAN, PPIL1, PPM1G, PPP1R15A, PPP2R1B, PPP4R1, PPRC1, PRKAA1, PRMT3, PRMT5, PROCR, PRRC1, PSMA1, PSMA5, PSMB3, PSMC4, PSMD1, PSMD11, PSMD14, PSMD3, PSMD5, PSMD8, PSME3, PSME4, PTGER2, PTGES3, PTGS1, PTPN1, PTPN12, PTPN18, PTPN2, PTPN23, PTPN9, PTPRE, PTRH1, PTX3, PUM3, PUS1, PUS7, PWP1, PYGL, QTRT1, RAB11FIP3, RAB8A, RAD17, RAD23B, RAD54L, RAMP3, RANBP1, RANGAP1, RAP1B, RARA, RARRES2, RASA3, RASD1, RASSF1, RBL1, RBM14, RBM15B, RBM19, RBM28, RBPJ, RCAN1, RCL1, REL, RGS14, RGS18, RHBDD2, RHOF, RIC8A, RMP64, RND1, RNF19B, RNF4, RNFT1, ROBO4, RP2, RPF2, RPS6KC1, RRAGC, RRP12, RRP15, RRP8, RRP9, RUFY3, S100A8, S1PR2, SACK1G, SACK1H, SAMD9, SAMHD1, SCAMP2, SCAMP4, SCN3B, SDAD1, SEC31A, SELL, SEMA3F, SEMA4B, SERP1, SERPING1, SERPINH1, SERTAD1, SF3B3, SFRP1, SFXN1, SGK1, SGMS2, SHC1, SHISA5, SHQ1, SIRT7, SKAP2, SKIL, SLC10A3, SLC19A1, SLC1A4, SLC1A5, SLC20A1, SLC20A2, SLC25A1, SLC25A13, SLC25A43, SLC26A2, SLC30A4, SLC30A7, SLC31A1, SLC31A2, SLC35E1, SLC35E3, SLC35F5, SLC38A7, SLC39A14, SLC39A6, SLC39A8, SLC3A2, SLC41A2, SLC43A2, SLC4A2, SLC61A1, SLC6A6, SLC71A2, SLC75A1, SLC7A1, SLC7A11, SLC7A5, SLC7A8, XTBD1
Column: 41597_2026_7824_MOESM3_ESM.xlsx-24h-Unnamed_14

Paper: PMC13748583 (part 5 of 6)
